Paper: PMC11327523
Gene lists read by software from the paper's tables and supplementary files (Rummagene). Names were converted to human gene symbols, whatever the organism studied; row order is not kept.

Column: mmc4.xlsx-Sheet1-Unnamed_1; mmc14.txt--ID
Genes (5): CD248 COL1A1 COL1A2 COL3A1 FN1
